Paper: PMC12804377
Source: Rummagene, which extracts columns of genes from supplementary tables. Genes are given as human symbols even where the study used another organism, and not in the table's order.

Column: main.nxml-Table_1-Gene_name
Genes (13): SETD7, GAB1, WWTR1, PLAG1, CRISPLD1, GAPDH, SLC4A4, GPR180, PAX7, RYBP, PCNA, EBF2, XPR1
